Source: Rummagene, which extracts columns of genes from supplementary tables. Genes are given as human symbols even where the study used another organism, and not in the table's order.

Genes (55): ANGPT1, ATP1A2, ATP1B1, BAIAP2, BASP1, BDNF, CCN1, CCND2, CD44, CELF2, COL11A1, COL4A5, CPD, CREM, DBN1, DLGAP4, DUSP6, EGR1, EPHA7, FGF13, FGFR1, IGFBP5, IL6ST, IRS2, JPT1, KALRN, KCND2, MAN1A1, MDM2, NCS1, NECTIN3, NEFL, NEUROD6, NFIA, NR4A2, OLFM1, PCSK1, PCSK2, PDE4B, PENK, PLAGL1, PPP3CA, PRKAG2, PRKCB, PRKCE, PRSS23, PTPRF, PURA, SCG2, SERPINE1, TBX3, THRA, TRPC4, VCAN, XIAP
Column: 1471-2164-10-420-S11.xls-Tissue_clusters-Unnamed_4
Caption: SREBF1; iv genitourinary - ATF4/CREB, and GTF3 (TFIII) (Table 3) [see also Additional file **11**]  Additional file 11DiRE motif discovery results for conserved BDNF-correlated genes clustered by tissue-specific expression. TFBSs over-represented in each tissue cluster are given together with the Importance Score (cut-off 0.1 recommended by DiRE). CNS - central nervous system, PNS - peripheral nervous system  Click here for file

Genes (10): ANGPT1, ATF3, BAIAP2, BASP1, CAMK2D, COL11A1, DBN1, KLF10, PTPRF, XIAP
Column: 1471-2164-10-420.nxml--Conserved_correlated_genes
Caption: two regulatory regions at the human BDNF locus that were enriched in TFBSs (Figure **3**)  Over-represented conserved TFBSs in human BDNF and in the BDNF-correlated genes as predicted by DiRE and CONFACARNTPOU3F2(BRN2)CHOPCREBETS2FOXO4GATA1GFI1IK1 (ikaros)KROX familyMAZMEF2MYC/MAXMYCNMYODNFkBNRSFS8SOX5TAL1/TCF4WT1

Genes (14): ATP1B1, BAIAP2, CCND2, COL4A5, CORO1A, CREM, CXCL5, DUSP1, EPHA4, EPHA7, KCND2, KLF10, NCS1, NFIA
Column: 1471-2164-10-420.nxml--Unnamed_2

Genes (15): CCN1, CCND2, DBN1, DCN, DLGAP4, DUSP1, DUSP6, EGR1, EPHA4, FGF13, FGFR1, GRIA3, MBP, NEFL, NPTXR
Column: 1471-2164-10-420.nxml--Unnamed_3

Genes (16): COL11A1, DUSP1, DUSP6, EGR1, EPHA4, EPHA5, EPHA7, FGF13, IRS2, KALRN, KCND2, MDM2, MYH9, NPTX1, PCSK2, PLAGL1
Column: 1471-2164-10-420.nxml--Unnamed_4

Genes (16): DBN1, EPHA5, FGFR1, GAS6, GRIA3, IRS2, JPT1, MBP, MYH9, NCS1, NEFL, NR4A2, NTRK2, PRKCE, SCG2, SNCA
Column: 1471-2164-10-420.nxml--Unnamed_5

Genes (16): DLGAP4, EPHA7, IGFBP5, IL6ST, IRS2, KALRN, KLF10, LMO7, NEUROD6, NPTX1, PPP3CA, SCG2, SERPINE1, SNCA, TCF4, THRA
Column: 1471-2164-10-420.nxml--Unnamed_6

Genes (13): EPHA7, FGFR1, KALRN, KLF10, MBP, MDM2, MYH9, NFIA, NPTX1, NR4A2, NTRK2, SNCA, TBX3
Column: 1471-2164-10-420.nxml--Unnamed_7

Genes (9): GAS6, NEUROD6, NPTXR, NR4A2, NTRK2, OLFM1, PCSK2, TBX3, TENM2
Column: 1471-2164-10-420.nxml--Unnamed_8

Genes (10): GRIA3, KALRN, PCSK1, PDE4B, PENK, PLAUR, PRKCB, PRSS23, PTPRF, PURA
Column: 1471-2164-10-420.nxml--Unnamed_9

Genes (12): IL6ST, IRS2, PRKAG2, PRKCB, PRKCE, PTGS2, PTPRF, PURA, SMARCA4, SNCA, TBX3, TRPC4
Column: 1471-2164-10-420.nxml--Unnamed_10

Genes (8): NTRK2, PTPRF, RGS4, SCG2, TBX3, THRA, TRPC4, VCAN
Column: 1471-2164-10-420.nxml--Unnamed_11

Genes (14): ARNT, CREB1, DDIT3, ETS2, FOXO4, GATA1, GFI1, MAZ, MYCN, MYOD1, POU3F2, REST, SOX5, WT1
Column: 1471-2164-10-420.nxml--TFBS

Genes (708): ABHD5, ABL1, ACE, ACE2, ACOT2, ACOT7, ACOX1, ACSM3, ACTN1, ADAM10, ADAM12, ADAM23, ADARB1, ADCY2, ADD3, ADH1A, ADRB2, ADRB3, AGFG1, AK4, AKT2, ALAS2, ALCAM, ALDH1A1, ALK, AMH, ANGPT1, ANGPT2, ANK3, ANKRD1, ANP32E, ANXA3, ANXA8L1, APBA2, APOB, AQP1, AQP4, ARHGAP5, ARIH1, ARL15, ARNT2, ARPP21, ASMT, ATF3, ATP1A2, ATP1A3, ATP1B1, ATP2C1, ATP6V1A, ATRX, B3GALNT1, B4GALT6, BAIAP2, BASP1, BBX, BCL11B, BDNF, BHLHE22, BHLHE40, BIN1, BMP1, BMP2, BMP7, BST1, BUB1, BUB1B, C1QL3, C3, CA12, CA4, CA5B, CACNA1G, CACYBP, CADPS, CALCA, CALCRL, CALD1, CALML4, CAMK2B, CAMK2D, CAMK4, CAMKK2, CAP2, CAPN6, CASK, CAST, CAVIN2, CBLN1, CBX6, CCDC86, CCK, CCKBR, CCL2, CCN1, CCNB2, CCND1, CCND2, CCT3, CD24, CD44, CD47, CD55, CD9, CDC25C, CDH11, CDH2, CDK13, CDKN2B, CEBPB, CELF2, CELF4, CFH, CHGB, CHL1, CHN1, CHRDL1, CHRNA2, CITED2, CKAP4, CKS2, CLDN11, CLDND1, CLIC4, CLTB, CMKLR2, CNR1, COL11A1, COL13A1, COL3A1, COL4A1, COL4A5, COL8A1, CORO1A, CPD, CPE, CPNE6, CREM, CRHR1, CRIM1, CRP, CRYAB, CSAD, CST6, CTSC, CXADR, CXCL12, CXCL2, CXCL5, CYP1B1, CYP2C8, CYP4B1, CYP7B1, DBI, DBN1, DBP, DBT, DCN, DDX3X, DGKB, DGKG, DGUOK, DIAPH2, DIO2, DLG1, DLGAP1, DLGAP4, DMD, DNAH8, DNAJB4, DNAJB5, DNAJB9, DNM2, DOC2B, DOCK5, DOCK9, DRD1, DTNA, DUSP1, DUSP14, DUSP6, DYRK2, EDA, EDNRB, EEF1A2, EFNB2, EFNB3, EGFR, EGR1, EGR2, EIF4G1, ELL2, ELN, ELOVL6, EMP1, ENC1, ENPP1, EPAS1, EPHA3, EPHA4, EPHA5, EPHA7, EPHB6, EPS8, ERBB3, ERRFI1, ETS2, ETV1, EXT1, EZR, F2R, F3, FAM131A, FBLN2, FBN1, FBXO21, FERMT2, FEZ1, FGF12, FGF13, FGF14, FGF5, FGF7, FGFR1, FGFR2, FHL1, FLRT2, FLT1, FMO5, FMR1, FOS, FOSL1, FOXG1, FOXP1, FST, GABBR2, GABPA, GABRA1, GABRA5, GABRB1, GADD45B, GALNT18, GAP43, GAS6, GATA4, GATA6, GCH1, GCNT2, GDA, GFRA2, GJA1, GK3, GLCCI1, GLS, GLUL, GNA14, GNAO1, GNG12, GPC3, GPCPD1, GPD2, GPM6A, GPM6B, GRB10, GREM2, GRIA1, GRIA2, GRIA3, GRID2, GRIK1, GRIK5, GRIP1, GSN, GSTA4, GTF2F2, HAPLN1, HBEGF, HDC, HES5, HIPK3, HIVEP2, HMBS, HMGCS1, HOXD9, HPCA, HSDL2, HSP90AB1, HSPA4, HSPA5, HSPB8, HTR1A, HTR4, HUS1, IDH3A, IDI1, IDS, IFNA17, IFNG, IFRD1, IGF1, IGFBP5, IGFBP6, IKZF4, IL12B, IL15, IL16, IL1B, IL1R1, IL1RAP, IL1RN, IL4, IL6ST, IMPACT, INA, INHBA, IQGAP1, IQGAP2, IRS2, IRX3, ITFG1, ITGA3, ITGA4, ITGAV, ITGB1, ITGB1BP1, ITGB5, ITPR2, IVL, JPT1, JUN, KALRN, KANK3, KCND2, KCND3, KCNJ15, KCNJ6, KCNK3, KCNMA1, KCNQ2, KCTD4, KDELR3, KITLG, KLF10, KLF4, KLHL2, KLK2, KLK3, KLK8, KRT10, KRT6A, KRT7, LAMA2, LDLR, LEF1, LGALS1, LIFR, LILRA2, LILRA3, LITAF, LMO4, LMO7, LOX, LPL, LPP, LRP2, LRRFIP1, LRRTM1, LSM8, LSR, LTBP1, LTK, LXN, LYST, MAD2L1, MAL2, MAN1A1, MAP1A, MAP1B, MAP2, MAP3K8, MAPK1, MARCKS, MARCKSL1, MARK2, MAS1, MATN2, MAU2, MBP, MCHR1, MCL1, MDM2, MECOM, MEF2C, MEOX2, MERTK, MET, MGLL, MMP17, MOBP, MOGAT2, MRC2, MSMO1, MSR1, MSRB2, MT1G, MTPN, MXD1, MYCL, MYH7, MYH9, MYO1B, MYO1D, MYO5A, MYT1L, NAT9, NAV1, NCAM1, NCS1, NECAB2, NECTIN3, NEDD4, NEFH, NEFL, NEK7, NELFE, NENF, NEUROD1, NEUROD6, NFATC4, NFIA, NFIX, NGF, NMU, NPAS2, NPR3, NPTX1, NPTX2, NPTXR, NPY1R, NPY5R, NR3C1, NR4A1, NR4A2, NR4A3, NRCAM, NRGN, NRP1, NRXN3, NSF, NSMF, NTF3, NTRK2, NUP58, OLFM1, ORM1, PAK3, PALM2AKAP2, PAM, PAPSS2, PARD3, PAWR, PCDHA1, PCM1, PCSK1, PCSK2, PCSK5, PDE4B, PDE6A, PDGFB, PDGFRA, PDLIM5, PDLIM7, PDPK1, PENK, PER2, PERP, PF4, PFKP, PGRMC1, PHACTR1, PHF14, PHF20, PHLDB2, PHLPP1, PIP4K2A, PKD2, PKIB, PKNOX1, PKP2, PLAGL1, PLAUR, PLCB1, PLD1, PLK2, PLK4, PNN, PODXL, PON2, POSTN, PPIC, PPM1L, PPP1R15A, PPP1R3C, PPP2CA, PPP3CA, PRKAG2, PRKAR1B, PRKCB, PRKCE, PRLR, PRM1, PRNP, PRSS23, PSMD11, PTBP2, PTGER3, PTGIS, PTGS2, PTHLH, PTN, PTPN2, PTPN3, PTPRB, PTPRD, PTPRE, PTPRF, PTPRM, PTPRO, PTPRZ1, PTX3, PURA, PVR, QKI, RAB2A, RAB40B, RAP1GDS1, RAP2A, RASD1, RASGRP2, RB1, RBP1, RBP4, RBPMS, RCAN1, REEP1, RELN, RFC1, RGS2, RGS4, RIMBP2, RIN2, RIT2, RNF2, RORA, RPAP3, RPRM, RTN4RL2, RUNX1, RYR2, SATB2, SC5D, SCG2, SCHIP1, SCN3A, SCN3B, SCN9A, SEMA3E, SEPTIN10, SEPTIN11, SEPTIN6, SERPINE1, SEZ6L, SFRP1, SGK1, SH3BGR, SHOX2, SIPA1L1, SIRPA, SKIL, SLC16A1, SLC16A7, SLC1A2, SLC1A3, SLC20A1, SLC22A3, SLC24A3, SLC25A4, SLC25A42, SLC27A2, SLC39A14, SLC39A8, SLC4A4, SLC4A7, SLC7A11, SLC7A5, SLC7A8, SLCO3A1, SLFN12, SLIT2, SLIT3, SMAD6, SMARCA2, SMARCA4, SMARCC1, SNAI2, SNCA, SNX10, SOCS1, SOCS3, SORBS1, SORBS2, SOWAHA, SOX11, SOX2, SOX4, SOX5, SPOCK2, SPP1, SPTBN1, SRC, SRGAP2, SRGN, SRPK2, SSPN, SST, SSX2IP, ST6GAL1, STAT3, STAT6, STX18, STX3, SUSD4, SYN2, SYT4, TAC1, TAF1, TBX2, TBX3, TCF4, TCF7L2, TENM2, TF, TFAP2A, TFPI, TFPI2, TFRC, TG, TGFB1, TGFB2, TGFBR1, TGM2, THBD, THBS1, THRA, TIA1, TIAM1, TIMP2, TINAGL1, TJP2, TM9SF3, TMED5, TMEM38B, TMEM40, TMOD2, TNC, TNKS2, TNNC1, TNS1, TNXB, TP63, TPD52L1, TPM1, TPR, TRAF4, TRIM29, TRIO, TRPC4, TRPC6, TSC22D1, TSFM, TSPAN13, TSPAN18, TSPAN2, TTC28, TTR, TUBB2A, TXNDC5, UGT8, USP1, USP2, VCAN, VEGFA, VEGFC, VGLL4, VIP, VLDLR, VNN1, VSNL1, WFS1, WNK1, WNT2, WNT5A, XIAP, XPO1, ZBTB16, ZEB1, ZNF106, ZNF638, ZRANB2
Column: 1471-2164-10-420-S7.xls-Conserved_correlated_genes-Additional_file_7_Conserved_correlated_genes
Caption: We searched for common genes in the lists of 2436 human, 1824 mouse and **7**  Additional file 7Conserved BDNF-correlated genes. Genes, whose correlation with BDNF was confirmed in at least 3 subsets (3+ genes) and was conserved between i) human, mouse and rat; ii) human and rat; iii) human and mouse; iv) mouse and rat  Click here for file

Genes (28): ATF3, BDNF, CCN1, CCND2, CD44, CXCL5, DUSP1, DUSP6, EGR1, EPHA4, FGFR1, IGFBP5, IL6ST, MBP, MDM2, NEFL, NR4A2, NTRK2, PCSK1, PCSK2, PLAUR, PRKCB, PTGS2, SCG2, SERPINE1, SNCA, TENM2, XIAP
Column: 1471-2164-10-420-S9.xls-iHOP_references-Unnamed_2
Caption: literature (Figure 2). For the URL links to the cited literature see Additional file **9**  Additional file 9iHOP references. Interactions between conserved correlated genes in human and mouse (URL links to the literature cited in iHOP)  Click here for file

Genes (31): ANGPT1, CCN1, CCND2, CD44, CREM, DCN, DUSP1, DUSP6, EGR1, EPHA7, FGFR1, IGFBP5, KLF10, MBP, MDM2, NR4A2, NTRK2, OLFM1, PCSK2, PENK, PLAUR, PRKCB, PTGS2, PTPRF, PURA, RGS4, SCG2, SERPINE1, SMARCA4, SNCA, TCF4
Column: 1471-2164-10-420-S9.xls-iHOP_references-Unnamed_5

Genes (75): ANGPT1, ATF3, ATP1A2, ATP1B1, BAIAP2, BASP1, BDNF, CAMK2D, CCN1, CCND2, CD44, CELF2, COL11A1, COL4A5, CORO1A, CPD, CREM, CXCL5, DBN1, DCN, DLGAP4, DUSP6, EGR1, EPHA4, EPHA5, EPHA7, FAM131A, FGF13, FGFR1, GAS6, GRIA3, IGFBP5, IL6ST, IRS2, JPT1, KALRN, KCND2, KLF10, MAN1A1, MDM2, MYH9, NCS1, NECTIN3, NEFL, NEUROD6, NFIA, NPTX1, NPTXR, NR1D1, NR4A2, OLFM1, PCSK1, PCSK2, PDE4B, PENK, PLAGL1, PPP3CA, PRKAG2, PRKCB, PRSS23, PTGS2, PTPRF, PURA, RGS4, SCG2, SERPINE1, SMARCA4, SNCA, TBX3, TENM2, THRA, TRPC4, VCAN, XIAP, ZNF106
Column: 1471-2164-10-420-S10.xls-All_1_and_2-Unnamed_4
Caption: human BDNF locus that were enriched in TFBSs (Figure 3) [see also Additional file **10**]  Additional file 10DiRE motif discovery results for BDNF and 84 conserved correlated genes. Over-represented TFBSs are given together with the Importance Score (cut-off 0.1 recommended by DiRE). Numbers 1 and 2 (in All 1 and 2) refer to the different ways that DiRE tool analyzes evolutionary conserved regions (ECR): 1) top 3 ECRs + promoter ECRs; 2) UTR ECRs + promoter ECRs  Click here for file

Paper: PMC2748098
